Paper: PMC8861006
Source: Rummagene, which extracts columns of genes from supplementary tables. Genes are given as human symbols even where the study used another organism, and not in the table's order.

Column: 41467_2022_28620_MOESM7_ESM.xlsx-Supp_figure_4-4c
Genes (6): IL10 IL18 IL2 IL4 IL5 IL6
